Paper: PMC7598010
Source: Rummagene, which extracts columns of genes from supplementary tables. Genes are given as human symbols even where the study used another organism, and not in the table's order.

Column: main.nxml--Gene_symbol
Genes (6): CLDN1 GAPDH HMBS JAM2 OCLN TJP2
